Paper: PMC4982685
Source: Rummagene, which extracts columns of genes from supplementary tables. Genes are given as human symbols even where the study used another organism, and not in the table's order.

Column: pone.0161347.s007.doc-0-S5_Table_miRNA-mRNA_interaction_2
Caption: to investigate a possible correlation between the expressed miRNA and mRNA in JHS/EDS-HT cells (**S5 Table**)  miRNA-mRNA interaction.(DOC)  Click here for additional data file
Genes (10): AQP9, ARHGAP42, CLDN11, CLYBL, CYRIA, DCLK1, FKBP5, FZD3, PARP8, ST8SIA2

Column: pone.0161347.s007.doc-0-S5_Table_miRNA-mRNA_interaction_5
Caption: to investigate a possible correlation between the expressed miRNA and mRNA in JHS/EDS-HT cells (**S5 Table**)  miRNA-mRNA interaction.(DOC)  Click here for additional data file
Genes (61): AFF2, ARG2, BHLHE40, CHMP1B, CHPF, CHRM2, CSRNP1, DACT1, DGKI, E2F7, EBF3, ELN, ENC1, ERCC6, FOSB, GPC4, GPR137C, GPRC5A, HBEGF, ID3, ITGA2, ITGA4, KLF10, LHX8, LIF, MAFF, MARCHF4, MICAL2, MN1, NEDD1, NPR3, NR4A1, NR4A3, OPCML, OSBPL8, PCDHB16, PDE5A, PDGFC, PLK3, PLPP4, RAB3B, RGS16, RHOB, RNF185, SERPINE1, SFRP2, SGK1, SH3RF1, SHROOM3, SIK1, SIPA1L3, SLC1A4, SLC8A1, SMAD7, SPOCK1, SSX2IP, STK32B, SULF1, TRIB1, TSPAN11, ZFPM2

Column: pone.0161347.s003.xlsx-S1_Table-Unnamed_3
Caption: with a FDR ≤0.3. In particular, 46 genes were significantly up-regulated and 162 down-regulated (**S1 Table**)  List of differentially expressed genes in JHS/EDS-HT skin fibroblasts.(XLSX)  Click here for additional data file
Genes (192): ABTB2, ADH1C, ADM, AFF2, AKR1C2, AKR1C3, APOBEC3G, APOL1, AQP9, ARG2, ARHGAP42, ARL4C, ATF3, ATG101, ATOH8, ATP10D, B3GLCT, BCAR3, BHLHE40, CABLES1, CBS, CCDC102B, CDH10, CDH2, CDON, CFD, CHMP1B, CHN1, CHPF, CHRM2, CLDN11, CLEC2B, CLIC2, CLYBL, COLEC12, CSRNP1, CYRIA, DACT1, DCLK1, DGKI, DISP1, DLX2, DSP, DUSP1, DUSP5, E2F7, EBF3, ELN, ENC1, ENPP1, ENPP2, ERCC6, FHL2, FKBP5, FLG, FMN2, FNDC1, FNIP2, FOS, FOSB, FRAS1, FZD3, GADD45B, GATA2, GPC4, GPCPD1, GPR137C, GPRC5A, GSTM5, GULP1, HBEGF, HEATR5A, HES1, HEY1, HOMER1, ID1, ID3, IDO1, IER3, IGSF10, IL11, IL6, INHBA, ITGA2, ITGA4, ITPRIP, JUNB, KCNQ5, KLF10, KNSTRN, LGALS3BP, LHX8, LHX9, LIF, LRCH2, LRP4, MACIR, MAFF, MALL, MAOB, MARCHF4, MEGF6, MET, MICAL2, MMP16, MN1, MT-ND6, MYBL1, MYC, MYLK, NEDD1, NFKBIA, NPR3, NR4A1, NR4A2, NR4A3, OPCML, OSBPL8, OXTR, PAMR1, PAPPA2, PARP8, PCDH9, PCDHB16, PCDHB8, PDE1C, PDE5A, PDGFC, PER1, PHYHD1, PLK3, PLPP4, PNP, POGLUT2, PPARG, PRICKLE1, PRLR, PTGER4, PTPRB, PVR, RAB3B, RASAL2, RFLNB, RGS16, RGS2, RHOB, RNF122, RNF185, RNPC3, ROR2, SEC61G, SELENBP1, SERPINE1, SFRP2, SGK1, SH3RF1, SHROOM3, SIK1, SIPA1L3, SLC1A4, SLC39A10, SLC40A1, SLC8A1, SLCO2A1, SMAD7, SMC2, SNAI1, SOCS3, SPHK1, SPOCK1, SPRY2, SSX2IP, ST8SIA2, STK32B, STS, SULF1, SYNJ2, TCIM, TEK, TFAP2A, TGFA, TGM2, TRABD2A, TRIB1, TSC22D3, TSPAN11, UACA, UBR7, UTS2B, VLDLR, ZBTB21, ZFPM2
